Paper: PMC8243246
Source: Rummagene, which extracts columns of genes from supplementary tables. Genes are given as human symbols even where the study used another organism, and not in the table's order.

Column: sj-docx-1-tej-10.1177_20417314211019375.docx-0-Symbol
Caption: sj-docx-1-tej-10.1177_20417314211019375 – Supplemental material for Induction of osteogenic differentiation of bone marrow stromal cells on 3D polyester-based scaffolds solely by subphysiological fluidic stimulation in a laminar flow bioreactor  Click here for additional data file
Genes (5): IBSP ALPL BGLAP GAPDH SPP1
